Source: Rummagene, which extracts columns of genes from supplementary tables. Genes are given as human symbols even where the study used another organism, and not in the table's order.

Genes (6): ABCA1 PCSK9 LIPA LDLR APOE APOB
Column: v1.xml-Table_1-Gene

Paper: PMC4406825
